Source: Rummagene, which extracts columns of genes from supplementary tables. Genes are given as human symbols even where the study used another organism, and not in the table's order.

Genes (28): HLA-DRA, HLA-A, ACSL5, CYBA, ECE1, SERINC1, FAM120A, HLA-C, SOAT1, LBR, FUT8, NHERF2, TAP1, EPHA2, ERAP1, CD68, AXL, IGF2R, LDLR, HLA-B, MARCKS, CPD, HLA-DRB1, RHEB, SH3GLB1, SEC61G, CD55, CD74
Column: fonc-11-608201.nxml--Gene_names
Caption: these criteria led to the selection of the top 30 candidate protein targets in HER**2**  Selected membrane associated proteins specifically identified in MDA-MB-231 compared to MCF-10A cellsHLA-AHLA-CHLA-BERAP1ECE1CD74MARCKSEPHA2TAP1CD97HLA-DRB1CPDFAM120ASOAT1SERINC1IGF2RHLA-DRAAXLFUT8SLC9A3R2LDLRACSL5SEC61GCD55SH3GLB1CYBARHEBLBRCD68

Paper: PMC8034292
